Paper: PMC8546173
Gene lists read by software from the paper's tables and supplementary files (Rummagene). Names were converted to human gene symbols, whatever the organism studied; row order is not kept.

Column: DataSheet1.docx-2-Table_S3_The_correlation_of_HSPs_expressions_with_cancer-related_pathway_in_different_cancer_1
Caption: Click here for additional data file
Genes (16): HSP90AA1, HSP90AB1, HSP90B1, HSPA12A, HSPA12B, HSPA13, HSPA14, HSPA2, HSPA4, HSPA5, HSPA8, HSPA9, HSPD1, HSPH1, HYOU1, TRAP1

Column: DataSheet1.docx-3-Table_S4_The_relationships_between_heat_shock_protein_expressions_and_immune_cell_infiltration_in_pan-cancer
Caption: Click here for additional data file
Genes (21): HSP90AA1, HSP90AB1, HSP90B1, HSPA12A, HSPA12B, HSPA13, HSPA14, HSPA1A, HSPA1B, HSPA1L, HSPA2, HSPA4, HSPA4L, HSPA5, HSPA6, HSPA8, HSPA9, HSPD1, HSPH1, HYOU1, TRAP1

Column: fmolb-08-726244.nxml--Gene_family
Caption: HSPD1, HSPA4L, HSPA14, HSPA12A, HSP90B1 and TRAP1, correlated with survival period in different cancers (**Table 6**)  Correlations between copy number variations and prognosis of heat shock proteins in pan-cancerHSP90AB1HSPA2HSPA8HSPA12BHYOU1HSPA5HSPA9HSPA4HSPA1BHSPA1AHSPA1LHSPH1HSP90AA1HSPA13
Genes (13): HSPA12A, HSPA12B, HSPA13, HSPA14, HSPA1B, HSPA1L, HSPA2, HSPA4, HSPA4L, HSPA5, HSPA6, HSPA8, HSPA9

Column: fmolb-08-726244.nxml--Gene
Genes (15): HSP90AA1, HSP90AB1, HSPA12A, HSPA13, HSPA14, HSPA1A, HSPA1L, HSPA2, HSPA4L, HSPA5, HSPA6, HSPA8, HSPA9, HSPH1, TRAP1

Column: fmolb-08-726244.nxml--Gene_1
Genes (9): HSP90AA1, HSP90AB1, HSP90B1, HSPA12A, HSPA12B, HSPA13, HSPA14, HSPA1A, HSPD1

Column: fmolb-08-726244.nxml--Gene_name
Genes (14): HSP90AA1, HSP90AB1, HSPA12B, HSPA13, HSPA1A, HSPA1B, HSPA1L, HSPA2, HSPA4, HSPA5, HSPA8, HSPA9, HSPH1, HYOU1
